Paper: PMC5716778
Source: Rummagene, which extracts columns of genes from supplementary tables. Genes are given as human symbols even where the study used another organism, and not in the table's order.

Column: oncotarget-08-98931-s003.xlsx-Feuil1-Unnamed_1
Genes (11): CD163 CD19 CD24 CD27 CD2BP2 CD320 CD36 CD5L CD68 CD80 CD84

Column: oncotarget-08-98931-s002.xlsx-export_tsv-Unnamed_1
Genes (112): AMBN C2CD2L CD101 CD109 CD14 CD151 CD160 CD163 CD163L1 CD164 CD177 CD180 CD19 CD1A CD1B CD1C CD1D CD1E CD2 CD200 CD200R1 CD207 CD209 CD22 CD226 CD24 CD244 CD247 CD248 CD27 CD274 CD276 CD28 CD2AP CD2BP2 CD300A CD300C CD300LB CD300LF CD300LG CD302 CD320 CD33 CD34 CD36 CD37 CD38 CD3D CD3E CD3G CD4 CD40 CD40LG CD44 CD46 CD47 CD48 CD5 CD52 CD53 CD55 CD58 CD59 CD5L CD6 CD63 CD68 CD69 CD7 CD70 CD72 CD74 CD79A CD79B CD80 CD81 CD82 CD83 CD84 CD86 CD8A CD8B CD9 CD93 CD96 CD99 CD99L2 ENAM FAN1 FCER2 FCGR1A FCGR2A FCGR2B FCGR2C FCGR3A FCGR3B IGBP1 ITGA2 ITGA2B ITGA3 ITGA4 ITGAE ITGAL ITGB1 ITGB3 LSM14A LSM14B NT5E POLR1G PTPN13 SELP TFRC

Column: oncotarget-08-98931.nxml--Gene
Caption: A list of **2**  Cluster differentiation genes that are downregulated in MMC compared with normal BMPCCD163CD19CD24CD36CD52CD5LCD68CD79aCD80CD81CD82CD84CD99FCGR3bITGALTNFRSF7
Genes (14): CD163 CD19 CD24 CD27 CD36 CD52 CD5L CD68 CD80 CD81 CD82 CD84 CD99 ITGAL
